Paper: PMC8110554
Source: Rummagene, which extracts columns of genes from supplementary tables. Genes are given as human symbols even where the study used another organism, and not in the table's order.

Column: 41467_2021_22742_MOESM11_ESM.xlsx-Supplementary_Data_8-Gene_name
Caption: P < 0.01 (Supplementary Data 5). GO analysis of these genes identified the postsynapse (GO:009**8**)  Supplementary Dataset 8
Genes (412): ABHD12 ABHD17A ABHD17B ABHD17C ABLIM3 ABR ACTB ACTN1 ACTN2 ADAM10 ADAM22 ADAM23 ADCY1 ADCY8 ADCYAP1 ADGRA1 ADGRL3 ADORA2B ADRB2 AKAP9 ALS2 AP2B1 AP2M1 AP3D1 APBA1 APOE ARC ARF1 ARF4 ARF6 ARHGAP22 ARHGAP39 ARHGAP44 ARHGEF2 ARHGEF9 ARPC2 ARPC5L ATP2B4 BAIAP2 BCAN BCR BDNF CA2 CA7 CACNA1A CACNB3 CACNG2 CACNG3 CACNG4 CACNG7 CADPS CADPS2 CALY CAMK1 CAMK4 CAMKV CANX CAPZB CBLN2 CBLN4 CCK CCL2 CDH11 CDH13 CDH8 CDHR3 CDK5 CDK5R1 CDKL5 CELF4 CEP112 CHMP2B CHRM1 CHRM3 CHRNA7 CLSTN2 CNIH2 CNIH3 CNKSR2 CNTN5 CORO1A CPLX1 CPLX2 CPT1C CRTC1 CTNND1 CTTNBP2 CUX2 CYFIP1 DBN1 DGKB DGKE DGKI DGKQ DGKZ DLG1 DLG2 DLG3 DLG4 DLGAP3 DLGAP4 DNAJB1 DNM1 DNM2 DNM3 DPYSL2 DRP2 DTNBP1 DVL1 DYNLL2 EFNA5 EFNB2 EFNB3 EGFR EIF4E EIF4EBP1 ELAVL1 ELAVL4 EPHA4 EPHA7 EPHB1 EPS15 EPS8 FARP1 FBXL20 FBXO45 FGFR2 FLNA FLOT2 FLRT3 FRMPD4 FUS FXR1 FXYD6 FYN FZD4 GABARAP GABARAPL1 GABARAPL2 GABBR1 GABBR2 GABRA1 GABRA2 GABRA3 GABRA4 GABRA5 GABRB1 GABRB2 GABRB3 GABRE GABRG1 GABRG2 GABRG3 GAD1 GAD2 GAP43 GIPC1 GLRB GLS GLS2 GLUD1 GLUD2 GLUL GNAS GPC4 GPHN GPM6A GRIA1 GRIA2 GRIA3 GRIA4 GRID1 GRID2 GRIK1 GRIK4 GRIK5 GRIN1 GRIN2A GRIN2B GRIN2C GRIN3A GRIP1 GRIP2 GRIPAP1 GRM1 GRM3 GSG1L GSK3B HAP1 HIP1 HOMER1 HOMER2 HPCA HRAS HRH3 HSPA8 IFNGR2 IGSF11 IGSF21 IGSF9B IL1RAP IL1RAPL1 IL1RAPL2 IQSEC3 ITGA3 ITGB1 ITSN1 JAK2 JAKMIP1 KCNA1 KCNA3 KCND3 KIF5B KPNA1 KPNA2 LGI1 LHFPL4 LIN7C LRFN3 LRRC1 LRRC4 LRRC4B LRRC4C LRRTM3 LRRTM4 LYN MAF1 MAPK10 MAPK14 MDGA1 MPP2 MTMR2 MTOR MYH10 MYO5A NAPA NAPB NCS1 NDRG1 NETO1 NETO2 NF1 NOS1AP NPTX1 NPTX2 NPY2R NRCAM NRG3 NRGN NRN1 NRP1 NRP2 NRXN3 NSF NSG1 NTNG1 NTNG2 NTRK3 NUMB OLFM2 OLFM3 OPHN1 P2RX6 P2RY1 PACSIN2 PAK2 PAK3 PALLD PCDH8 PDE4B PDLIM4 PENK PFN1 PFN2 PIN1 PINK1 PLA2G6 PLAT PLCB4 PLCG1 PLCL1 PLCL2 PLEKHA5 PORCN PPFIA2 PPFIA3 PPM1H PPP1CA PPP1CC PPP1R1B PPP1R9A PPP2CA PPP2R1A PPP2R2A PPP3CA PPP3CB PPP3CC PRKAR1A PRKAR1B PRKAR2B PRKCE PRKCI PRKCZ PRR7 PRRT1 PRRT2 PSD2 PTCHD1 PTGS2 PTK2B PTPRD PTPRS PTPRT PURA RAB11A RAB4A RAB8A RAC1 RAC3 RAP1A RELA RELN RGS14 RGS4 RGS7BP RGS9 RHOA RNF19A RNF216 RTN4R S1PR2 SACM1L SCN2A SCRIB SEMA3F SEMA4D SH3GL1 SH3GL2 SH3GL3 SHANK1 SHANK2 SHC3 SHISA6 SHISA9 SLC17A6 SLC17A7 SLC1A1 SLC1A2 SLC1A3 SLC1A4 SLC1A6 SLC25A12 SLC30A3 SLC32A1 SLC6A11 SLC6A6 SLC6A9 SLITRK3 SLITRK4 SNAP25 SNAP47 SORCS3 SPARC SPARCL1 SPTBN1 SPTBN2 SQSTM1 SRC SSH1 STAT3 STAU1 STX1A STX1B STX3 STX4 STXBP1 SYN2 SYN3 SYNDIG1 SYNGAP1 SYNJ2BP SYNPO SYP SYT1 SYT4 TAC1 TAMALIN TIAM1 TMEM25 TNIK TNR TRAK1 TRAK2 TSHZ3 UNC13A UNC13C USP46 USP8 VAMP1 VCP VPS18 VPS35 VSTM5 VWC2 VWC2L WASF3 WNT5A WNT7A YES1 YWHAE YWHAZ ZDHHC3

Column: 41467_2021_22742_MOESM9_ESM.xlsx-Annotation-MyList
Caption: as the most representative category for cellular component where these genes belong (Supplementary Data **6**)  Supplementary Dataset 6
Genes (705): AADACL3 AAK1 ABCB9 ABCC1 ABHD8 ABLIM2 ACHE ACOT6 ACOX2 ACTN1 ACTR3C ADAMTSL5 ADARB1 ADCY9 ADGRL1 ADIPOQ ADRA2B ADRA2C AFF3 AGAP1 AGAP3 AGTR2 AHDC1 AHSA1 AJAP1 AKIRIN2 ALKBH5 AMIGO3 ANAPC16 ANKH ANKRD11 ANKRD33B ANKRD34A ANKRD34C ANKRD37 ANKRD52 ANXA11 AOC2 AP5Z1 APBA3 AR ARAP1 ARG2 ARHGAP35 ARHGEF17 ARHGEF18 ARHGEF7 ARL4D ARMC7 ARRB1 ASB16 ASB17 ASPHD2 ATF7IP2 ATG101 ATXN7 ATXN7L2 B4GALNT1 B4GALNT3 B4GALT2 BACE2 BAG2 BAHD1 BAIAP2 BANP BAP1 BBLN BCAR1 BCL7B BCOR BEGAIN BEND7 BICD1 BID BMAL1 BMP1 BMP4 BMP8A BNIPL BPIFB1 BRD4 BSN BTBD6 BTBD9 C18orf63 C1QL2 C2CD4D C3orf62 C5AR2 C6 CA7 CACNA1D CACNA1G CACNA1H CACNA1I CAMK1 CAMSAP3 CAPN15 CARD14 CASP6 CATSPERZ CBARP CBFA2T3 CBL CBS CCDC102A CCDC154 CCDC177 CCDC3 CCDC6 CCDC69 CCDC78 CCDC86 CCDC92 CCIN CCNP CDC25B CDH22 CDK12 CDK13 CDK5RAP1 CEBPG CELF5 CELSR3 CERS4 CFAP157 CFAP46 CFAP96 CHORDC1 CHPF2 CHST1 CHST15 CIBAR2 CIPC CIT CIZ1 CKM CLCN7 CLDN9 CLIC6 CMTM1 CMTM4 CNIH2 COL27A1 CPT1C CREBBP CRKL CSK CSRNP2 CTLA4 CTU1 DCAF5 DCUN1D3 DDX27 DEDD2 DEF8 DENND4B DGKZ DHX34 DKK1 DLG4 DLGAP3 DMPK DNAH10 DNAJA1 DNAJB4 DNASE1L2 DOT1L DPF1 DRC2 DSG4 DTX3 DUSP14 DUSP18 DUSP19 DUSP7 DXO DYRK3 DYTN E4F1 EDC3 EDC4 EFNA3 EGLN2 ELAVL1 ELAVL3 ELFN2 EMX1 ENGASE EPB41L1 EPGN EPHB6 EPN1 EPN3 ESPNL ESYT3 EVC2 FAAP20 FAM151B FAM171A1 FAM171A2 FAM227A FAM78A FBLN1 FBRSL1 FBXL14 FBXL18 FBXL19 FBXO10 FBXO31 FBXO32 FBXO41 FBXO42 FGD1 FGF23 FGF5 FGFR4 FHL2 FHOD1 FLCN FLRT2 FOXK2 FSCN3 GALNS GAS2L3 GCHFR GCN1 GCNA GDPD3 GFOD1 GFPT2 GIT1 GK3 GLCCI1 GNB1L GNB3 GOLGA3 GOLGA7B GPER1 GPR137 GPR153 GPR162 GPR27 GPR68 GPRIN1 GRB10 GRK2 GSDMB GSPT1 GTF2IRD1 GZMM H2AX HAP1 HEATR9 HECA HGFAC HIGD1C HIVEP3 HOMER1 HP1BP3 HRH2 HS6ST1 HSD11B2 HSF1 HSP90AA1 HSPA4 HSPA4L HSPB1 HSPH1 HTR3C HVCN1 ICOS IER5 IFRD1 IFT140 IGSF21 IGSF22 IL34 ILRUN INAFM1 INHBE INKA2 INSYN1 INTS6 IPPK IQCE IRAK2 IRF2BPL IRS1 IRS2 ITIH6 ITPKA JADE2 JDP2 JMJD6 JPH3 JUND KCNA1 KCNA3 KCNC1 KCNG1 KCNJ12 KCNJ4 KCNJ6 KCNK1 KCNK12 KCNK15 KCNK3 KCNMA1 KCNQ2 KCTD4 KDM2A KDM6B KIAA0513 KIAA0930 KIAA1549 KIF21B KLB KLC3 KLHL17 KLHL21 KLHL29 KLHL38 KLK1 KLK14 KMT5A KPTN KRTAP5-1 LAMB4 LCN10 LIME1 LINGO4 LOC101060212 LOC101929937 LOC105375116 LONRF2 LONRF3 LRFN2 LRFN4 LRP3 LRRC14 LRRC3 LRRC61 LRRC8C LSMEM1 LUZP1 MAFG MALT1 MAMLD1 MAP1A MAP2K3 MAPKBP1 MAST1 MBD1 MBOAT7 MC1R MCRIP2 MDGA1 MED26 METTL21A MFRP MGAT3 MIA MICAL2 MICB MIER2 MIGA2 MKNK2 MLF2 MLLT1 MMP17 MOB2 MPRIP MRGPRF MROH5 MROH6 MRPS6 MRTFA MS4A2 MSH4 MST1R MSTN MXD4 MYH7 MYOM2 NAA60 NACC1 NAT8 NCAPH2 NDUFC2-KCTD14 NEBL NEDD8-MDP1 NEURL1 NF2 NFAT5 NFKB2 NFKBID NGB NHSL3 NIBAN3 NISCH NKAPL NOVA2 NPAS2 NPC1L1 NPIPA1 NR1D1 NR1D2 NR2F1 NR2F6 NUP210L NXF1 NYNRIN OC90 ODAD3 OMP OPRD1 OR8G5 ORAI2 OTUD4 PABPN1L PAPOLA PARD6G PASK PCBP1 PCID2 PDE4DIP PDXK PDZD4 PEAK1 PEX6 PGAM5 PGAP1 PHLDA2 PIK3CD PIK3R2 PIP5K1B PIP5K1C PITPNM2 PKDCC PLAGL2 PLCG1 PLD6 PLEKHA6 PLEKHG4B PLEKHG5 PLK5 PLOD1 PLOD3 PLPP7 PLXNA1 PLXNA2 PLXNA3 PLXNA4 PNPLA6 POLH POTEI POTEM PPFIA4 PPM1D PPM1F PPP1R13B PPP1R15B PPP1R16B PPP1R37 PPP2R2D PPP6R1 PRB4 PRDM11 PRDM8 PRELP PRICKLE2 PRICKLE4 PRKD2 PRLR PROZ PRR7 PRRT3 PRSS38 PSPH PTDSS2 PTOV1 PWWP2B PXYLP1 QRICH2 RAB11FIP3 RAB11FIP5 RAB15 RAB39A RABL2A RAD52 RAD54L RAI1 RAI2 RANGAP1 RAPGEF1 RASL10B RASSF7 RBM10 RBM14 RBM38 RBM48 RBP5 RCC2 REPIN1 RERE RFLNA RFPL2 RFX2 RGPD5 RGS14 RGS21 RGS6 RIMS4 RNASEH2C RPAP1 RRAD RRP12 RSAD1 RSKR RTN4R RTN4RL1 RUBCN RUNDC1 RUSC1 RXRA SACK1D SAMD1 SATB2 SBK1 SCO2 SEMA6B SEMA6C SERHL2 SERTAD1 SETD1A SEZ6L SF1 SFMBT2 SGSM3 SH3BGRL3 SH3GL1 SHANK3 SHISA9 SHKBP1 SIAH2 SIGLEC16 SIPA1L3 SIRPA SIRT6 SIRT7 SIX4 SKI SLC12A3 SLC22A11 SLC22A23 SLC22A7 SLC25A34 SLC25A42 SLC29A4 SLC35C1 SLC35E4 SLC35G3 SLC37A2 SLC45A4 SLC4A3 SLC5A3 SLC7A5 SLC7A6OS SMG5 SMG9 SMO SMPX SMTN SNAI3 SNPH SNTB2 SNX25 SNX27 SOCS7 SOX15 SPAG5 SPANXB1 SPANXD SPATA31E1 SPATA33 SPATS2 SPECC1 SPEN SPIC SPINDOC SPMAP2 SPMIP4 SPR SPRED2 SPTBN4 SRC SREBF2 SRPK1 SRRM5 SSH1 SSTR2 ST8SIA5 STAB2 STIP1 STK11IP STK35 STK40 SYNDIG1 SYNPO SYT7 TAF1C TAF6 TANC2 TAPBP TAS1R3 TCERG1L TCOF1 TENT4A TENT5D TEX14 TFAP2C THRSP TIGAR TIGD5 TINCR TLE3 TLR9 TMCC2 TMEM132A TMEM158 TMEM184B TMEM216 TMEM81 TMPPE TMUB1 TNFRSF25 TNFRSF4 TONSL TOP3B TPRX1 TPSG1 TRAF2 TRIM11 TRIM52 TRIM55 TRIM8 TRIO TRRAP TSHZ1 TSPAN17 TTBK1 TTC7B TTLL11 TUBB1 UBALD1 UBE2J2 UBP1 UBR2 UCK2 UFSP1 USP21 USP36 USPL1 VGLL4 VHL VPS37B WASHC1 WFIKKN1 WNT3 WSCD2 YJEFN3 ZBED4 ZBTB2 ZBTB40 ZBTB7A ZBTB7C ZCCHC14 ZCCHC2 ZDHHC14 ZDHHC18 ZFAND3 ZFAT ZFHX2 ZFP69B ZFTA ZFTRAF1 ZGLP1 ZMYND8 ZNF154 ZNF219 ZNF316 ZNF358 ZNF516 ZNF549 ZNF571 ZNF586 ZNF609 ZNF646 ZNF697 ZNF785 ZNF786 ZNF808 ZNF852 ZSWIM8
